Source: Rummagene, which extracts columns of genes from supplementary tables. Genes are given as human symbols even where the study used another organism, and not in the table's order.

Genes (25): TCAP, PSEN2, LDB3, LMNA, LAMA4, LAMP2, SGCD, CAV3, TMPO, MYBPC3, MYH7, TNNI3, ACTN2, SCN5A, MYPN, DES, TPM1, TNNT2, VCL, RBM20, MYH6, TNNC1, ABCC9, MYL2, MYL3
Column: ijmm-36-06-1479.nxml--Gene_name
Caption: dbSNP (MAF>0.01). Finally, 12 possibly pathogenic heterozygous mutations from the candidate genes were revealed (**Table IV**)  Summary of the disease mutations found in DCM patientsMYPNTNNT2MYH7DESVCLMYH6RBM20TNNC1MYBPC3MYL3

Genes (10): MYH7, RBM20, MYPN, TNNT2, MYL3, TNNC1, VCL, MYH6, MYBPC3, DES
Column: ijmm-36-06-1479.nxml--Gene_symbol; ijmm-36-06-1479.nxml--Gene

Paper: PMC4678153
